Paper: PMC11658126
Gene lists read by software from the paper's tables and supplementary files (Rummagene). Names were converted to human gene symbols, whatever the organism studied; row order is not kept.

Column: 12888_2024_Article_6392.nxml-Table_2-Gene; 12888_2024_6392_MOESM4_ESM.xlsx-STable2_Multivarite_ASD_associa-Unnamed_1
Genes (19): NEGR1, NTM, SERPINA1, MSRA, SLC30A9, ARHGAP32, PSEN1, CUL3, SERGEF, NDUFS1, CRHR1, CADPS, BNIP3, XRN2, KANSL1, NSF, BLK, MAPT, MACROD2

Column: 12888_2024_6392_MOESM4_ESM.xlsx-STable5_GeneCard_Annotated-Supplemental_Table_5_Genecards_search_results
Genes (20): NDUFS1, BNIP3, MAPT, NTM, CADPS, NEGR1, SLC30A9, MACROD2, NSF, BLK, MFHAS1, CUL3, CRHR1, ARHGAP32, MSRA, XRN2, KANSL1, PSEN1, SERPINA1, SERGEF
